Paper: PMC6536473
Gene lists read by software from the paper's tables and supplementary files (Rummagene). Names were converted to human gene symbols, whatever the organism studied; row order is not kept.

Column: 439_2019_2005_MOESM3_ESM.xlsx-Sheet1-Unnamed_4
Caption: Supplementary material 3 (XLSX 13 kb)
Genes (34): ACVRL1, TMEM131, ADGRL3, REXO1, DNMT3B, MRPL54, NECTIN1, TAF4B, NCKAP5L, ZFTA, GAL3ST4, TEX14, USB1, ZFHX4, EDEM1, ANKRD17, DNAH11, NUDT19, SRSF5, PPP2R5B, FUT5, STRBP, GHSR, ENDOU, SF1, POM121L2, SLC25A16, BEST1, UMOD, ALPK2, PRSS54, ZC3H12D, ADSS1, SGK3
